Paper: PMC8145299
Source: Rummagene, which extracts columns of genes from supplementary tables. Genes are given as human symbols even where the study used another organism, and not in the table's order.

Column: cells-10-01008.nxml--Name
Caption: vitro highly express basal lamina components such as type-IV collagen, laminin, fibrillin, and perlecan (**Table 3**)  List of ECM genes highly expressed in LECs in vitro. Number of reads in all samples (Human Dermal-LEC5,6,7) is shown under normoxia (21% O2) and hypoxia (1% O2). Note expression of typical basal lamina components, which are not significantly up- or down-regulated by hypoxiaVWFCOL4A1COL4A2COL8A1COL18A1COL5A2COL4A5COL6A2COL5A1COL11A2FBN1LAMA4LAMA5LAMA3LAMB1LAMB2HSPG2FN1
Genes (18): ADAMTS15, ADAMTS6, CEMIP2, CP, ELN, FBLN5, FMOD, HTRA3, ITIH5, LOX, MMP1, P4HA1, PLOD2, TGFB2, TGFB3, TNS1, TNXB, VWA1

Column: cells-10-01008.nxml--Gene_Name
Genes (19): ADAMTS15, ADAMTS6, CEMIP2, CHST2, CP, ELN, FBLN5, FMOD, HTRA3, ITIH5, LOX, MMP1, P4HA1, PLOD2, TGFB2, TGFB3, TNS1, TNXB, VWA1

Column: cells-10-01008.nxml--Gene-Symbol
Genes (18): COL11A2, COL18A1, COL4A1, COL4A2, COL4A5, COL5A1, COL5A2, COL6A2, COL8A1, FBN1, FN1, HSPG2, LAMA3, LAMA4, LAMA5, LAMB1, LAMB2, VWF
